Gene lists read by software from the paper's tables and supplementary files (Rummagene). Names were converted to human gene symbols, whatever the organism studied; row order is not kept.

Genes (1198): CENPB GLYCTK TRIM71 TMEM278 ADGRF1 SETD2 FGFRL1 ASIC4 SH2B3 ZFPM1 TGM7 CNTN3 PRKG2 CLASP1 ZNF579 PATL1 RYR3 KSR2 MCRS1 CNGA2 PIWIL1 SETD9 SRCIN1 PTPN1 ABCA7 PDZD7 CLEC4F GDF7 IQCH MET ZFP41 CACNA1F BCOR WDR87 CRMP1 CNGB1 PPP1R13L TOB1 GABRE GRK6 HUWE1 CLK2 ZNF462 SLC1A6 SPAG16 SLC2A12 FAM120B PRPS1L1 LYPLAL1 PTPRC IRF7 RCSD1 EIF4A1 CORO2B LAMP3 DLC1 ZHX3 MYO18B PC SLC39A11 SLC4A11 ERVMER34-1 ZNF18 SLC26A9 NRAS LYNX1 FABP4 TNNT2 TNFAIP6 NPHS1 CSMD3 CBX4 CCDC7 FGD2 LRCH1 MYL6B SLC25A23 CEP57 SFSWAP RNF14 SEC63 RXFP2 BRPF3 TRIM32 GLYATL1 DEDD2 KRTAP5-5 TFDP1 FMR1 SLFNL1 TAAR5 KIF1B PPP1R13B VPS13D FUT9 MYOM2 CDH2 SOWAHA ARV1 CSN3 ZNF480 CPLX2 EVI5L ENPP3 PCDHA12 SHROOM3 KPTN HHAT SRPK1 SPTB CATSPERT FN1 NRF1 ATP1A3 DNAH3 CNNM2 ALDOB PLEKHA1 ANP32A CFTR PKP2 POLR3A HECTD4 PTCHD4 CDR2L CIZ1 TASOR2 PTCD2 TMEM158 WDFY4 TENM2 MORN5 RPRM NSD2 ACVRL1 PACS2 FBP2 RBM33 COL9A2 PHTF2 SLC12A7 SLC35F6 ROM1 STK33 FIGN LHX3 RPS25 CANT1 FHIP1B FIZ1 QTMAN RRP12 COL9A1 USH1C SETBP1 DNAH2 DIAPH1 WDR64 TET2 KCTD8 GSG1 ROBO4 SLC11A2 SSX2IP MICAL2 CTNNA2 GPR20 DCLK1 OR52D1 HEATR4 CCDC39 CD53 GAS7 AOC1 PWP1 ANKS1A H3-3A HTR6 PDE2A RIC8A CR2 NLRP5 VCAN BCAR1 PSMB11 ABCC4 POT1 MBLAC1 XPA AP3D1 PAPPA2 CDC42BPB SCN2A HRCT1 INSYN2B GASK1B TMCC2 KLC2 ZNF433 KAT2A DHX15 WNK1 MERTK FER1L5 NOC3L SLC4A3 FRMD4A SLC5A8 MAMDC4 TIMM21 ATP9B CENPT VANGL2 SDK2 PDCD1 RBBP8 CPT1B SYT9 ZDHHC5 FNDC1 MTTP RALGAPB PKHD1L1 FUBP3 IGSF22 ZNF711 WIF1 ARHGEF11 MYH10 STARD9 SCN8A DTHD1 KEL ZNF226 ARNT2 SIK2 TGM3 C4BPA MYH11 SYT3 GCN1 SLCO2A1 ABHD16B ATXN3 MKNK1 AFF1 ITGA9 CAD ZNF91 DYNC2I1 LTA CEBPA SYT1 TRRAP BOC SCN5A CATSPERD AGFG1 NGEF SPINK5 KRTAP7-1 SHISA9 SLC25A24 CDNF LRFN5 PSMD3 HINFP PRKAB1 GJD2 DOCK4 FLNC METTL9 CRTC1 ARHGAP9 GPT2 C2orf78 AFF3 ZNF185 KLK7 DSC1 SAMD9 CHRM2 MYT1L ADAM33 HSPB2 NLRC4 NARF SEMA5B PPP1R9A FUT8 SIAH1 ARHGAP42 CTTNBP2NL THOC6 SH3BP4 ARSA E2F1 USP29 CDC25C NEDD4 UGT3A1 C1orf94 KRTAP26-1 WNT9B VPS8 STAT5B NUP98 KRT5 EDAR SCN1A GARIN6 GABRG3 TRAF5 SCD5 INTS10 HORMAD1 WDR33 SEPTIN4 LRCH2 STAT4 TRPM3 HNRNPK HMGCLL1 CNPY3 YRDC TPBG HEXB CNTN4 FXR2 LRP12 RBM47 F9 GPRIN1 AVEN INHBB SLC27A4 RUNX1 LRRC61 POLR2F ADGRL3 ZC3H13 POMT1 KIF5C CC2D1A CDH19 HTR1A TRPM1 CUZD1 TMBIM4 PODN NRXN1 WNK2 CELF3 CACNA1G SLC67A2 SPESP1 CHST9 CDH16 SACS ANTKMT ALS2 SHANK3 BRINP1 TEKTL1 C1QTNF2 NFKB2 MTHFSD SEMA3A UBTF DSPP TCERG1 ALDH1L1 EMC3 NOTCH3 CTNND1 KMT2D TP53BP2 COLQ CD70 FAM151A PTEN CHST15 ADAM23 PRDM13 BTG2 CCDC91 ZNF776 SHANK2 VARS1 SLC5A7 VPS33A IQGAP1 ADAMTS20 MYBPH SKOR2 RGR DLGAP3 CYYR1 PGAP1 CDH18 RNASE12 ZNF844 RFWD3 RNF220 RNF43 IK JAK1 CRTAC1 CSMD1 PEX16 SETX PAPOLA DUOX2 TECTA DNAAF9 ANO3 PROX1 SMPD2 RAPGEF6 CPXM2 TBC1D9 TRIM46 CDHR4 CERCAM CREBBP ARPP21 CDON SLC12A4 NAA60 GRIN3B OSBPL2 HGF TRIML1 TRAF2 CHM ACTL7A SLC27A6 KLHDC4 KDM6B ABCB6 DEPDC7 AMOT SLC5A10 ZNF469 CPA2 CCDC27 RBP1 ADAMTS18 RPA4 CPNE6 RAI2 ESAM PDE3A CEP192 TEX47 EMILIN1 ARSI DOCK9 ARHGAP27 BORA NPAS1 USF2 MYCBP2 SHKBP1 TTBK1 SLC17A7 MAD2L1 SLC30A3 SPA17 LGALS12 CFAP74 SLITRK3 GK2 EPHA5 PNPLA6 CALB2 ATAT1 BAG5 AAGAB AMPD1 LCMT1 PLK2 POF1B MFSD12 KIAA1210 TRPM6 SOBP MBD3 MPV17L2 AMIGO3 KIF13A UNC13C GPAT2 POLE EPB41L4A PHLDB1 EPC2 DGKD SMIM13 PRR11 SMO WDR17 PSD4 P2RY6 PHC2 FAM135B SIM1 RASA2 COL6A6 TRIM15 PRR32 MICAL3 HSD17B2 RASSF10 ITPRID1 CRPPA STK11 ZNF467 SCO2 AIRIM RHBDD3 SLC6A2 GLRB HHLA1 CCL8 TELO2 RNF11 CELF6 DDX3X INMT RNF213 HMCN1 ANK3 SOHLH1 FAM47A SPAG9 ENO4 EIF4G2 RBBP9 SPATA31H1 MYCN GRID2 ITFG2 VN1R4 PAN3 JPH3 GULP1 ISG20 LSAMP NPR1 NKPD1 PIK3CB COL14A1 KCNK1 FANCM SATB2 PALLD ATP2A2 ZFTRAF1 ZNF426 TFPI ADRB2 OCSTAMP CA9 ACSS1 JCAD H4C16 TMEM200B NPAT PLCB3 PCDHGA6 ANKS6 LMF1 VWA8 CAVIN3 RBM7 CIB2 BSPRY ISYNA1 PTPRU TJP1 FMO3 FUT5 GOLGB1 GPR179 H3C10 POLR2A PCDH17 CUL5 ARF5 MAX ZNF391 DSG3 CEBPE MTNR1A PRRC2C SUPT3H SPOCD1 ATP13A1 FAM91A1 PKD2 PTPRK GFY RFX4 ABCA3 PCDHA3 ELAC2 EHMT1 TTC28 OSM RTTN PTPRA GRIK4 MACC1 TAF5 CNTNAP1 NKAIN4 ECPAS GPHN HERC2 SCN10A LPXN LTBP1 OSBPL6 CNIH4 AKT1 GNPDA2 ATP6V0A4 ZFHX3 ADGRV1 GATA3 MTA2 TPR PCDHAC2 GIT2 TH AP1G1 GRIN2A KRTAP1-3 KCNH7 GLI1 TYK2 NDUFAF5 LRIG2 KLHL13 ZNF383 EXO1 CLCN6 EVPL MVK MXD4 MARCHF7 EEF1AKMT1 BAX EZH2 DNAH7 BICRA NFKB1 IPO9 MYO10 HR ROBO2 CDK13 UTRN FBXO46 NUGGC KMT2B GABRB1 TP53 SPAG17 SLC6A15 EIF4G1 CARF ASTE1 NCF4 TMEM268 SLC37A2 COL5A3 SLC12A3 SEL1L3 CKAP4 ELF4 BARX2 LRRC14B KCNF1 NKX2-6 PITX1 INSR TRPV3 FAT3 LHCGR EPB41L3 SMIM43 MASP1 SLC8A3 GRIN2C PPFIA2 PPP2CA KIAA1549L TMEM9 PCDH15 CHIC2 MPRIP HSCB FLT4 ADA2 ERBB4 KIF6 PSMD13 IZUMO2 PCLO KHDRBS2 PALM SLC37A3 KIF26A FZD7 DOP1A GNG7 BIRC6 FMNL3 SPECC1 MX2 CAGE1 INO80D BNIP5 GALNT9 ZCCHC14 KCNT2 HTR3A BACE2 HOXA9 NCOR1 EFCAB6 YIPF2 SGCB AASDH LRRIQ3 MTUS1 TNXB CAMK2D SZT2 SCNN1D COBLL1 FGD5 DNER NKTR PTGES2 C10orf120 ERICH3 CTC1 ADAMTS2 NTM SYNPO2L RPL7 HHIP TNRC6B NCKAP5 FSIP2 KIAA0753 AHI1 FAM181A ROR1 RRAS2 UPF2 SUN1 ANO10 FASTK LONP2 WBP4 MYH9 DENND4B ARHGEF17 SEC16A SMCHD1 MYO9B SVIL TGFBR1 FBXO24 PKDREJ RAB3IP SLC9A4 SLC6A4 DOCK3 CSNK1G2 MUC5B KRIT1 VWA7 SRSF11 CCDC81 KLF3 TUBA4A TRIM3 POSTN LAMB4 MAGI3 EMILIN2 TRIOBP IRS2 COL4A2 ABTB3 MYO5B ERICH6 ITPR3 GC GPRC6A FBXL7 DENND2B L2HGDH ESYT3 CD300LB CHEK1 CCDC141 ANKLE1 SLC39A8 C2CD4B OPN1LW MSH6 HELQ ADH1B HACL1 IGFBP6 ING1 KCNC2 SLC3A2 BRAF GANAB TRPM4 SERPINE1 SLC6A1 WDR74 COL6A2 RBM15B UNC5D NRG3 POLQ LAMA1 MSN ALPK3 ZNF292 UGT2A1 MUSK DOCK7 DDI2 UNC13A CTSL TRIM66 EML6 CGN BSN SULT1C3 TERT UBE2O CCDC66 PCDHA13 RELN SLC37A1 MMEL1 GNAI2 DHDH SOX11 SKIC2 CENPQ ANKRD9 WNT5A UTY MS4A14 SLITRK5 DDHD1 MYO15A RBBP7 GNB1 AMMECR1L NAA11 IL17RC TRIM14 PRICKLE1 MYOM3 UPP2 TMEM64 ARID1A PROSER1 MYH15 C1RL LRRK2 SREBF1 EYA2 TCF7L2 TRIO BAZ1A CCDC71L RECQL5 CSTF2T DUXA DMBT1 CREB5 ZP4 THAP7 TMEM145 PLCB4 KIAA1217 LRRN4CL TNS1 SHROOM4 SOCS1 MBD5 NALF1 SLC5A6 BOLL PCDHA9 GTSE1 SLC17A6 KCNK5 ACACA NHSL2 STIL RBP3 SMIM2 POLR3H C3 MYH4 PKHD1 APC2 DRC1 SREBF2 PHF3 GPM6B MED8 NCMAP RTKN PTPRD ATP6V0A1 PCSK1 GRM3 IWS1 HELZ2 CACNA1C ZSCAN20 MDC1 H3C4 COL11A1 VASP SLC6A9 ZNF649 TNFRSF8 C2CD4C TMEM151A ZNF397 OR52B4 LAMA4 PTPN13 AGO1 HS3ST3A1 HDAC10 NAT16 COL22A1 PRKD2 PIGN SLC8A1 MMUT VPS51 DNAH10 TBX22 CPT1C DISP3 MID1 NCOA1 IL6R TSHZ3 UPP1 POU4F2 CLIC5 HEPACAM2 NHS VPS16 RYR2 ASPDH DIRAS1 DCDC1 CARNS1 KRTAP13-4 CHD7 ZC3H18 WDFY3 ITIH6 ARHGEF25 BMX CYFIP1 AFAP1 SLIT1 PLK3 SLFN12L BAZ2B KCND2 NEURL4 CKB GFRA1 EHD4 WAPL HAPLN4 EFCAB5 SLC1A5 MIGA2 ELAPOR1 RRAD ATXN2L TENM3 ENTR1 NAALADL1 CCDC15 SYTL4 VCP PTPRQ CERKL CTTN NTS SERPINA1 FBXL3 AOPEP FBXO30 CGNL1 HYAL4 BHLHE40 PLXND1 EPB41 KCNG3 LMTK3 NMBR LRP1B ENTPD2 ZIC4 CHST7 MUCL3 RBBP5 FMN1 CDH10 SLC2A6 GCNT4 KPNA3 DNALI1 ADCY8 COL12A1 SUSD2 NDST4 FRMPD3 FREM1 DCTN2 PEAK3 DDI1 ATG3 RAPGEF3 PRKG1 ATXN1L MAGI1 CDK7 ZNF572 RMDN3 WIZ IARS2 NSMAF PTOV1 DLGAP2 POGZ MYCT1 MAB21L2 ZBTB44 PCDHA1 RIMS2 TIE1 EVC COL9A3 CARMIL1 CCDC160 SLC35F3 OR52W1 ESPNL ZFR2 TRAF4 ACAP3 ATP12A SNED1 CHL1 FLOT1 HS6ST3 KCNJ2 PAK1 ADGRB3 FANCC GMEB2 SMARCAD1 LMNB2 PDLIM4 CLEC4M ZNF507 NCOR2 PHACTR3 SUGP2 UNC79 OIT3 LUZP4 CALCRL CDCA2 GCNA KRAS SYF2 FBXL13 BIN2 KCNH2 TNN APP SPTA1 CDKN2A ZNF729 TAP2 AFP DNAH6 BMPER SLC6A16 CASR MOCOS ARHGAP31 FANCD2 ZFTA RPS24 SEZ6L2 GPR27 SLC43A2 PIEZO1 VCPIP1 BRCA1 DSCAM EPHX4 ITFG1 MOGAT3 TRPA1 DUSP26 SLC6A5 NUP93 NUCB1 ACBD5 GARIN3 PPM1D FIBIN KIF25 PAXIP1 SULT1E1 RYR1 CABP1 EXD3 DMWD ZNF512B MAGEA11 THBS4 ABCC6 METTL1 ITK TMEM131L USP1 ZNF860 SLC44A5 GLB1L2 PDE8A IL6ST SLAIN1 TATDN2 TRMT5 RBFOX1 USP51 MAST2 RBL1 BCL9 SV2A BNC2 PLEKHG6 SP100 FAT4 HMG20B SPTBN1 ZNF431 PTPRZ1 EPRS1 NAV3 HSP90B1 BMP5 MASP2 SLC36A2 SGK1 URB2 CRAMP1 BRIX1 AGK SLTM JAK3 TMEM132D MACROD1 CEP20 PUM3 EP300 SLC26A8
Column: ncomms12602-s2.xlsx-Supplementary_Data_2-Unnamed_6
Caption: Supplementary Data 1Somatic non-silent mutations identified by WES. Variants that were validated by Sanger and/or targeted deep sequencing are indicated in boldface. Variants that were not validated are marked by an asterisk and were excluded from mutational landscape

Paper: PMC5023950
